Paper: PMC10081210
Source: Rummagene, which extracts columns of genes from supplementary tables. Genes are given as human symbols even where the study used another organism, and not in the table's order.

Column: media-5.xlsx-Sheet1-Gene_1
Caption: gene signature consisted of 13 up- and down-regulated gene pairs from the PRN mesenchyme (**Table S4**)  Table S4. The PRN signature for predicting prostate cancer metastasis
Genes (6): COL1A1, CXCL14, STMN1, IQGAP3, SULF1, THBS2

Column: media-5.xlsx-Sheet1-Gene_2
Caption: gene signature consisted of 13 up- and down-regulated gene pairs from the PRN mesenchyme (**Table S4**)  Table S4. The PRN signature for predicting prostate cancer metastasis
Genes (12): SCN7A, ISL1, GPC3, C7, EDN3, WNT6, COL4A5, CLCNKB, TCF21, LUZP2, KCNAB1, PI15
